Source: Rummagene, which extracts columns of genes from supplementary tables. Genes are given as human symbols even where the study used another organism, and not in the table's order.

Genes (5): TRPM7, HK2, IDH3B, PDK1, UQCRC1
Column: 13046_2022_2252_MOESM2_ESM.docx-0-Primer_name
Caption: and reversely transcribed them into cDNA using Revert Aid First Strand cDNA Synthesis Kit (K16**2**)  Additional file 2: Supplementary Table 2. The sequences of primers

Genes (1202): PKN1, ZNHIT2, SUPT5H, UBIAD1, PPP2R5B, HIP1R, C1QL4, STX5, ESPN, UBQLN4, MKRN1, PARP6, PYCR2, SAT1, TCP11L2, NPIPB2, KLF10, TRIB3, IGFBP4, LRFN4, MAFB, RHBDD2, PER2, FBXL19, ODAD4, HOXB9, MDK, EEFSEC, HAUS2, ZNF524, CLIP3, RNF40, ECE1, RNF216, MRPL54, PCIF1, CDC42BPB, ENKD1, EIF4EBP1, FRAT2, TRMT61A, PRR7, GPR153, MPST, TTC7A, SNRPN, COXFA4L2, DYM, TNFRSF1A, LRRC75A, PCDH1, FIBCD1, SLX9, TBC1D20, IL1A, ARFRP1, MSC, BTG1, ZNF740, ILRUN, TBX15, MED22, CARS1, HYOU1, DEAF1, ELP5, TICAM1, KCMF1, SLC50A1, FAM167A, BOD1, TWNK, ZNF496, CCDC9, EREG, MAP3K10, DEDD, PNPLA4, ARHGEF2, MID2, S100A14, P2RX4, SH3PXD2A, ZMIZ2, LOC102724594, ABCC3, SSH1, THAP11, TPCN1, GRAMD1A, EPAS1, TRAPPC6A, LTO1, ILKAP, NABP2, VPS37B, TAFA5, EMC9, NXT1, DDX19B, ZBTB12, DENND1A, RPUSD1, CHAC1, SEL1L3, RGS3, NHERF1, DBNDD1, RAB11FIP4, LSR, ZNF425, NPIPA7, SLC47A1, PSAP, ZNF710, SERINC2, MICALL1, BCAR3, PSPH, MGAT3, RNF44, NR1H2, SLC39A14, MRPS2, EPS15L1, CEBPD, USP36, PSAT1, MRC2, KCTD5, SIAH2, SLC45A3, COL6A2, HLA-C, DNAJB2, CACNB1, ARK2C, HSBP1L1, AGTRAP, CHPF, SLC67A1, ARRDC4, RTN2, FRAS1, TEAD4, MECR, LHPP, ZNF296, ZNF627, AKAP8L, RARG, TCIM, ZYX, BORCS8-MEF2B, ZNF202, ETNK2, ZNF408, EMD, ZXDC, CTDSP1, POLR3C, ZNF837, PHF21A, AMMECR1L, HDAC5, PHACTR4, MRPS18A, SYBU, NAT14, PIH1D1, TMEM115, METTL25B, TM9SF1, IFRD2, DMWD, RAB3IL1, IER5L, GATA6, PPP1R37, TMEM225B, ZNF853, FUOM, DVL3, KISS1, CTSD, SLC27A1, TJP3, POLR3D, BORCS6, SDCBP2, EVI5L, LTAP1, KRT86, EEF1A2, HOXB2, BBC3, MTHFD1L, DLK2, ELMOD3, NFIX, TOM1, TSSC4, FBXW5, EXOSC4, RP9, ARMC7, ASPHD2, STOML2, ABCA3, ENTR1, ZCCHC3, ADCK2, TMBIM1, RRAGC, ZER1, RFX2, SERPINA3, SOCS7, NOP2, USP20, CSNK1D, FAM53C, FPGS, KLF4, TBX1, PGPEP1, AKR1B1, RAB24, CREB3, TMEM129, TST, PPM1J, REPS1, LURAP1L, TRNP1, PTX3, SMPD2, ACTR1B, RBM42, UBAP1, ATXN2L, LRRC56, AP3D1, GIT1, NR6A1, INPPL1, RPUSD3, GSK3A, GOLT1A, MYG1, REXO4, NFKBIE, NXPH4, RNF185, RETSAT, ARL8A, SQSTM1, DVL1, TRIP10, UNC5B, LRP10, RPS19BP1, COMT, ADM2, TIMM17B, CHD5, PDE9A, SPSB1, SLFN5, CXCL16, SLC22A23, AMFR, ARRDC2, PRDX5, TBL1X, CSF1, TMEM268, RNF19B, ASAP3, PPP1R18, TSR3, TRIM35, BCAM, ZC3H3, FXR2, STX4, AARS1, UBE2M, TFE3, MKNK2, HES6, CEBPG, ST20-MTHFS, PSMG3, BCL6, CAMSAP3, GDF15, ARL4D, ASCC2, GPSM1, PCBP2, STC2, ST6GALNAC6, CUEDC1, ULBP1, MOB2, A1BG, NKIRAS2, SGPL1, CUEDC2, USP19, BAMBI, CBARP, KCNK5, CTXN1, SUSD2, TRMT10B, SLC29A2, TOX2, H2AC6, FOXE1, IRF2BPL, ITPA, IARS1, TRAF4, ZBTB4, MIDN, CCDC86, PPP1R26, ASPNAT, BTBD2, BEX2, ZSWIM4, NEO1, TYMP, GLI1, DTD1, MIF4GD, CEBPA, TIGD5, PRKCZ, EPHA10, FOXK1, DCAF10, KCTD17, TM6SF2, TAP1, VAMP2, FAM241B, EIF3G, DDIT4, FKBP8, MFSD12, GPT2, ATN1, KNDC1, CTH, TRAP1, TCF25, ZSCAN16, BCL7A, AK1, ZNF76, TMEM219, ZNF317, CPLANE2, ZNF598, RRP1, TNRC18, SAT2, ARVCF, ZNF689, PAXX, AKIRIN2, RAB3D, MED10, KIFC2, C1orf122, LENG1, CA11, LBX2, OTUD1, CRY2, PISD, H4C3, SURF1, SCMH1, KDM5C, KIFC3, ZNF609, SPSB3, C2CD4C, ACOT2, TMEM221, IQSEC1, FLAD1, CEP170B, HDAC7, MAFK, SLC22A15, TNFRSF10B, AREG, PCGF2, EGFL7, IMPDH2, SUSD6, CEBPB, SLC6A8, MIB2, NAB2, ARHGEF37, ZNF319, HSF1, LAMB3, SDSL, MED19, NECTIN2, HOMER3, STK40, DDIT3, AHR, PTGES3L-AARSD1, FBXW4, PPP1R9B, U2AF1L4, TSPAN1, ARMH3, OSGIN1, CRYL1, FASTK, PALM2AKAP2, ECI1, GIPC1, DUSP5, COA8, CHCHD6, TOB2, SBF1, FADS3, DUSP6, TRIM47, C12orf57, NACC1, FBXL14, KCNJ11, HDAC4, UBE2J2, PTPN9, LPXN, NGEF, FNDC4, MAD2L2, NOC4L, CTDSP2, BBLN, G0S2, ETV5, KRT16, RCOR2, FTL, KLC2, DSCAML1, PPARG, ZNF623, MRPS18B, TESK1, NELFE, GRIN3B, RILPL1, DOCK3, IRF2BP1, PARD3, AMIGO1, YIF1B, SIX5, TXNL4B, NTMT1, PER3, TSC22D3, AXIN1, SPRY2, CBX4, HKDC1, YIPF2, ACOT1, PLAAT2, SREBF1, YIPF3, EPHX1, KCNG1, CCDC174, UBE2H, INHBE, ZNF707, EIF2B4, CDC42EP4, RELB, KLF11, SLC16A5, PYGB, JMY, SOX13, STYXL1, FMNL1, FAM86B1, CIAPIN1, TMEM121, RAD23A, CDYL, JUND, WDR45, ATG101, ZFTRAF1, NOMO2, UBALD2, R3HDM2, KLHDC9, TMEM238, A4GALT, PRELID3A, NME3, TCEA2, ZSCAN32, ZNF416, NPIPA2, BAHCC1, YY1AP1, ZNF865, PHLDA1, SOX12, TCF3, SORCS2, MGLL, CDC42EP2, SHISA3, NFKBIB, CERS1, DOP1B, RABAC1, LCN2, H2AC25, ATF4, CSRNP2, ZNF282, ADAMTS15, CYBA, CIART, FLYWCH2, ABHD8, XBP1, NCOR2, IPO13, KLC4, TSPAN33, ZFP90, SNAPC2, SESN2, MSLN, MED12, TRIP6, NPIPA1, MCRIP2, POLRMT, ZDHHC1, DBP, AHCYL1, CLDN7, RNF187, RBCK1, PAOX, HAX1, ITPKA, PSKH1, P2RY11, EVA1B, NOMO1, TMEM222, DNM2, CDIP1, AKR1C1, PLAAT3, ADAP1, SBNO2, RELL2, ERRFI1, PRX, GAA, GPR108, FYN, NGRN, PPP1R11, HMBS, DTX1, C8orf82, KLF13, PLEKHM2, VPS72, GRTP1, TIMM13, SIX1, ICOSLG, AP3S2, DCUN1D2, POLD4, PACSIN3, TCF20, HAGHL, LYRM4, BAIAP2L2, ALDH3A1, HSPA9, NHSL3, TBKBP1, UBR4, LAMB2, ULK1, IRF5, WNK1, IRAK1, PRR36, SMOX, SLCO4A1, RAI1, SIRT6, HSCB, TRIB2, EIF2B2, PNRC1, NPC1, SGF29, SPMAP2, KDM4A, SPATA20, NGF, ADAM15, PRKRIP1, CPSF4, GFPT1, ICAM1, KMT2D, TNFRSF12A, ASNS, PKIG, CFB, PRRX2, RING1, MYZAP, GGA1, NOTCH2, PPP6R1, CDC34, SLC25A38, ZNF592, NR1D1, EP300, DUSP4, RGS16, INPP5B, SHMT2, OSCAR, WHR1, YBX3, COX19, B4GALT2, DEXI, ORAI1, RHBDD3, PRKAB1, UROS, MEF2B, MAP2K5, ZNF358, GSE1, NAA30, TGIF1, ALKBH5, EIF3C, RBP1, TFAP4, HEY1, OPTN, IL4I1, ZFP36L1, AIRIM, FOXQ1, TET3, MTA2, PDCD2, PIM3, TMEM216, UPP1, IPO4, CCNA1, UBE2D2, TMEM45B, ZFPM1, COASY, BCL2L1, ADGRG1, FBXO2, SNPH, MARK3, HEG1, FOXK2, BRD4, RGS20, CTBP2, DLG4, ZNF787, FAM171A2, MARCHF9, COMMD7, C3, CDKN1A, ATXN7L3, AKIRIN1, NCOA6, NRARP, FOXJ2, AKNA, SRC, DHRS3, ZBED3, UBXN1, CDC25B, GADD45A, VASP, CDR2L, N4BP3, CEACAM19, MLLT6, KIF13B, GCC1, FBXO44, CCDC85C, TBC1D17, KANSL3, PATZ1, PXDC1, MYLIP, DHRS2, RAPGEF3, IER3, IP6K1, IGFBP5, ZNF410, B4GALNT4, RNF144B, RARA, NOXA1, MEF2D, PBX2, TEF, STIM1, LEMD2, RFXANK, EBF4, PHGDH, CRAT, GFPT2, MAD2L1BP, PITX1, MAP2K2, CLDN1, ZNF134, TMX2, RANGRF, PPP1R12C, GNAZ, LDAF1, ASS1, LRRC73, SEMA6B, TUFT1, ZNF691, HMGA1, ATF3, KCTD15, NFKB2, PNO1, ZNF512B, MOB3A, GRB10, NUDT22, CDK9, MACROD1, DOCK6, CREBBP, FTCD, KDM6B, RFNG, LGALS3, NAA10, FMNL3, CDCP1, PKD1, PGLS, KLC3, NPM3, SRXN1, EFNA1, PRICKLE1, VPS37D, SLC27A4, RIPOR1, H4C15, BAK1, RAB32, KLF16, CHMP6, PPL, CLBA1, MRPL12, SLC48A1, CTNNBIP1, EIF6, GPN2, ZNF205, PACS1, MXD1, CAPN15, GTPBP2, PCSK1N, KLHDC8B, MFGE8, CRTC2, LRRC47, PLEKHA4, PLXNB2, GAB2, ANKRD16, ITPKC, CDH1, PARP16, TIMM9, ZSCAN29, SURF4, STUB1, TACO1, SLC6A9, IFRD1, CRTC3, EIF3CL, ATG13, TIMM50, ABCC1, ANTKMT, SCAP, ARHGAP39, ERN1, WDR74, DGKQ, TRPT1, SNX33, CASKIN1, SHC2, GPRC5C, EIPR1, PLD6, TPRA1, PTP4A3, CDV3, IKBKG, LOX, PWWP2B, SETD1A, DNAL4, FAM131C, MOCOS, BOP1, TXNIP, FOXP4, ACBD4, LSM10, TSSK6, OTUD5, CCDC71, HGS, BCL3, SEZ6L2, NFE2L1, WIZ, TLE3, FLYWCH1, ZPR1, SH3RF3, NAT9, C1R, ZNF467, BCR, MTMR14, ABTB2, CCNJL, CBS, UBXN6, RCN1, YARS1, SNX11, DESI1, ACOX2, PHF23, TRIOBP, KRT10, STARD10, TLE2, THBD, HID1, GRK2, SEMA4B, FDX2, IGF2R, SSNA1, SURF2, PGAP6, PXK, TRIM25, PPP1R13B, TMEM205, UBE2S, PACS2, ZDHHC24, EPHB4, CCNB1IP1, STK11, PTGES2, EIF1, PYCR1, CIB1, ZNF629, AVPI1, SPSB2, H1-4, MSRB2, HLA-E, CYS1, GATAD2B, MXI1, HUWE1, CIMAP1D, HLA-DMB, PLEKHH3, FBRS, ASPSCR1, MID1IP1, ENTPD6, DNAAF3, THAP8, YIF1A, VEGFA, SHISA4, ZFP41, TMEM259, S100P, CD177, RAD54L2, CACNA2D2, TFEB, ZSCAN18, PCK2, NFIL3, PHC2, FOXO1, BRSK2, RTN4RL2, KCNQ1, EGLN2, ZNF316, THBS3, CAMSAP1, LARP6, S100A5, PLEKHG1, FOXF2, TCN2, TNIP2, ZIC2, SIK3, SH3GLB2, RAB11FIP5, VAV1, MRPL58, ADGRL1, ARSA, PLK3, CHCHD4, ENDOG, APBA3, TP53, WARS1, ACSS2, C20orf96, GLIS2, AHNAK2, PLEKHF1, MAFG, LEMD1, H1-0, OAF, ERFE, CYC1, NFKBIL1, THAP4, TATDN2, INAFM1, CLCN7, SLC9A8, BLTP3A, DIRAS1, SNTB1, PHF1, TIMM44, H1-10, RAB11FIP3, PFDN2, PLCD3, UAP1L1, PER1, MIIP, ST6GALNAC4, SLC33A2, NPAS1, LENG9, WWC3, TEAD2, DLGAP4, STN1, SHARPIN, MYL5, ETV6, ABL1, CARMIL2, KCNJ4, MSI1, WASF2, NELFA, ENO3, OLFM2, BRI3, CNOT3, ATP1A1, STK24, PPP1R15A, STAC, FAM86B2, MTA1, ADGRB2, ATP6V0B, PRPH, SMIM26, RASA3, NCKAP5L, ITGB3, REEP2, DNMT3B, POLR3H, TRIM8, HCN2, KIF21B, GOT1, GALE, TEAD3, SLC35E2B, TRMT1, IRF7, RBPMS2, CIRBP, NOSIP, ZFAND2A, CYSTM1, CLDN4, CACNA1H, POLR1H, JDP2, ITPR3, FAM193A, BNIP1, ITGA3, SOD3, PLA2G15, POU6F1, SHB, GLRX2, PAM16, CADM4, MTHFR, RWDD2B, MTMR3, THRA, CABLES1, GPS2, SLAIN1, SCARF2, PDRG1, NUPR1, GFER, MTSS2, CASKIN2, SH3BP2, NOB1, THEM6, CPE, SLC1A5, KAZN, SH2B2, MBD6, PDGFA, NCF2, SEPHS2, MAF1, KDM5B, SYTL1, TSC22D4, IRF2BP2, BTBD6, GRINA, ZSCAN31, SGPP2, ST3GAL4, ERGIC1, CNIH3, FAT1, SLPI, ABCG1, YBX2, RAC3, ZNF593, PEX5, SLC3A2, MVB12A, MOGS, ZNF16, RNF4, H4C14, VPS28, FLCN, BLOC1S3, GPX4, SART1, MAFA, ZHX2, GTF2IRD1, ERF, REXO1, ZNRF1, CLDN15, SDHAF1, SLC25A33, ZFAND2B, IL20RB, HMOX1, YRDC, ZNF777, XPOT, SLC7A5, MAPK8IP1, KIF1C, PROSER2, RASSF1, POR, PIGBOS1, NHERF2, ARHGAP35, RXRB, LONP1, MTHFD2, SPIRE1, MBD1, ZNF579, MUS81, SLC43A1, LZTS2, ALAS1, TFPT, DMGDH, CBFA2T2, BUD31, UNC93B1, TYSND1, DAPK3, PALM, SPRY4, DTNBP1, NPIPA5, NSUN5, IRAK2, ZNF768, IDNK, MARK4, PRAG1, CNTNAP1, RAPGEF1, AAK1, HDAC11, HR, MICAL2, HLA-B, PLCG2, MPG, SMARCB1, ETV4, PANX2, TSPAN4
Column: 13046_2022_2252_MOESM4_ESM.xlsx-up_T_vs_C-Unnamed_1
Caption: 1B. An additional figure and table shows this in more detail [see Supplementary Table **4**]  Additional file 4

Genes (1641): PIAS1, THBS1, NT5DC1, LRRCC1, PJA2, RAPGEF6, ATP6V1C1, AOPEP, CETN3, ZNF595, ASNSD1, THAP10, SUMO1, GCA, DUT, ZNF488, DST, NPHP3, ABCB10, DPY19L4, RBBP6, FIGNL1, LRRN1, EID1, KRT17, CEP57L1, KNL1, PTPN4, ZFP2, ZBTB41, LRPPRC, PON2, TTC3, NIPSNAP3A, ZNF404, EDEM3, IL6ST, SPCS3, RLF, CMAS, DNAJC2, SFR1, UPF3B, IKBIP, SUCLA2, OGFRL1, FAM171B, SMIM30, KPNA5, ANKRD12, ARID4A, ZNF626, SYNJ2BP, SIKE1, COX16, ASPM, ETAA1, MICU2, ARB2A, NPY4R2, ARL5A, IER3IP1, RBM25, IGFBPL1, CDK1, ZBTB37, NAPEPLD, AP1S2, GOLGA8B, ZNF440, ZNF85, RAP2A, FGD4, RAB11A, DIO2, OXCT1, HSP90B1, WDHD1, SRBD1, MSH6, ARHGAP18, PRSS23, ZC2HC1A, HLTF, ZNF100, ZNF439, CAND1, TCTN2, TERF1, FUBP1, ST3GAL6, HSPA1B, ERAP2, NUSAP1, LEO1, NDFIP2, DNAJC10, DHX9, GNRH1, CCNL1, ZDHHC6, FAABTP, CASP8AP2, TMF1, EIF3E, APC, MYL6, KANTR, GLMN, SPDL1, G2E3, MOB1B, POLE, NEK2, KRT14, POLR1F, BNIP2, NREP, TMEM167A, CEMIP2, MCM2, TRIM6, MANEA, GCC2, NMUR2, ZNF430, NSRP1, ANKRD49, POLD1, GPAM, MCM3, UGT8, ATP5MF, GINS2, ZNF670, BEND6, SRSF10, PKIA, NUF2, IFT74, NDC80, ARL6IP6, SCAF11, DPYD, UTP20, PNN, TPM4, NEMP1, FXR1, SLC39A10, SHPRH, MTHFD1, MFAP1, LRIF1, HIPK2, FASTKD2, ZNF184, POLQ, ZNF146, MASTL, MMS22L, ZNF729, FSBP, DNA2, PHTF1, TOPORS, GPATCH11, PUM3, ANXA1, RAD17, NUP107, JMJD1C, FZD3, PDCD10, EPHA4, GJA1, TPR, CREBZF, RPGRIP1L, UGP2, UFC1, H2AZ1, ANP32E, RDX, HESX1, EXTL2, PANK3, COPS2, HERC5, FGD6, CUL2, ZNF724, RNF217, CEP15, PSIP1, PDSS1, SNAI2, CALM3, WBP4, OSGIN2, ARLN, RGPD8, CRISPLD1, NAP1L3, ZNF480, CAPZA1, REEP5, MCM7, DONSON, B3GNT5, ANKRD10, RAD18, SNX4, VCAN, RAB1A, PPIL4, ALCAM, ZNF420, TSLIG3A, EIF4E, POLE2, FAM162A, RAD51, CPNE3, CEP350, TBC1D23, AKR7A2, AGPS, TM9SF3, SVIP, SRSF2, AMTN, CDC5L, FAM111B, ADAMTS5, CLK4, MPHOSPH6, SMARCAD1, ZBED2, IFT81, MED23, YY2, DOCK10, TIA1, BUB1B, BAZ1A, SCFD1, MPHOSPH9, ZNF654, USP45, SPICE1, GGH, ENPP4, SCRN3, STXBP3, MKI67, NUDT12, BRWD1, SOCS4, KRR1, COX7A1, ITGB3BP, AZI2, SYTL2, ZNF736, ARHGEF39, MMP7, UBR7, PAXBP1, SETX, ALG10B, SANBR, TSPAN2, PTGES3, BMAL2, GASK1B, RANBP6, WDR36, ITGB1, MBNL3, TRMT11, ASCC3, XRCC2, ZBTB6, RASAL2, ERI2, LXN, MCM5, DHX15, VRK1, TRIM5, VMP1, SNX16, ALG6, APAF1, NUP160, DOP1A, VPS41, MAP4K5, SSX2IP, RNMT, SRSF11, PCDH20, VDAC3, IFT88, CRIPT, ZNF268, CWC27, NIPBL, EXOC5, ROCK2, PCDHB8, UBE2W, CDCA2, ZNF813, ZNF160, TMEM123, RAD54B, SERPINB5, CCNG1, USP37, RIBC2, CEP70, SEPTIN10, ZNF829, LTA4H, ARID4B, ZNF431, SMC4, EPM2AIP1, ZNF738, KIF5B, METTL14, NHLRC2, ABHD3, LBHD1, RSF1, BCAP29, FLRT3, CEP112, RPL36AL, LARP4, PCM1, SMCHD1, UTRN, SLC25A40, ZNF33B, DHFR, SNX2, DDX18, CMPK1, KIF20B, RSRC1, PEX3, ZFX, ATP13A3, DPYSL3, RIOK2, PLOD2, RCAN2, CAMSAP2, GABPA, DNAJA1, MCM6, CAV1, LRRC17, EEIG2, BDH2, ARL14EPL, CGB1, TYMS, PLS3, CENPC, ADGRF1, ZNF658, TRIM34, B4GALT6, TMED5, SGMS2, NEDD1, EFCAB7, MBOAT2, WWTR1, TTK, ZNF484, MZT1, DEPDC7, SLC4A7, CWF19L2, NDUFAF7, CDCA7, LRRN4, AKAP9, GMNN, DLGAP5, ECHDC1, FRMD6, E2F8, CHAF1B, PCDHA4, HNRNPDL, MMP16, TBC1D8B, CEP128, GTF2H5, UFM1, AP5M1, ARL6, GOPC, CEP152, PGM2L1, ESCO2, POLA1, FAM76B, CDK6, DCPH1, SYNE2, KRT5, ZBTB1, PIBF1, ARV1, ZBTB33, ONECUT2, ZNF675, MED31, PREX2, KIFAP3, ZNF302, ERV3-1, DBF4, GALNT11, ZNF449, ZNF850, NAE1, TUBD1, PABIR2, LIG1, YOD1, CEP135, ALG10, BCLAF1, PCYOX1, MTM1, PPWD1, SRP9, FGFBP1, ERBIN, BDP1, PLAGL1, TBC1D15, COL4A3, ANKRD34B, CHD1, CRNKL1, COX7B, CCDC14, PYROXD1, CGB2, RPA3, RASA2, ZNF780B, KIT, ZWINT, ANKRD1, CHEK1, ZNF682, MINPP1, GPR180, RCBTB2, NAT1, PDS5B, NPY4R, LYSMD3, RBMS1, SCML1, OSBPL8, SAMHD1, CGB8, ADGRG6, C2CD5, SLK, EMC2, YTHDC2, ACAT2, IGIP, CASD1, SASS6, MED21, USP8, KIAA1143, TFPI2, NOP58, SNRPD3, SMARCA1, STYX, FGF2, DTL, CCDC138, C5orf34, LTV1, HSDL2, SREK1, CEP55, HMGN5, TMX1, MEIOC, PARP1, OLFML2B, MYO1B, BNIP3, CGB5, PUS7L, CPLANE1, FER, SLC2A13, TRPM7, ZCCHC10, LRRC58, RFC1, PPIH, PPIP5K2, CPNE8, TRAM1, UBXN4, CCN1, ZNF888, PNPLA8, DHX36, SOS2, GMCL1, MAD2L1, RMI2, PAICS, KIF11, LAMTOR3, HAUS8, RBBP8, BLTP1, CHM, HMGN3, RBM12B, BLZF1, LMBRD2, POMP, GPRC5A, SNRNP48, CENPF, ATAD5, ZNF708, CALR, PRPF18, MMP10, ATRX, CDC45, KIAA1586, CBX1, METTL3, ZNF90, PCDHB7, NXNL2, LSM3, ZNF644, IFIT3, ACADM, DCAF12L1, SNAI1, CENPE, NUCB2, LGR4, MANF, USP1, TCAF1, LACTB, G3BP1, ATM, ZNF254, HPF1, ARRDC3, BTAF1, UBA5, ROCK1, KITLG, TBC1D32, C4orf33, BIRC3, POLA2, GRAMD2B, ARPP19, APOBEC3C, MCM10, NEMF, BMI1, NUDT9, PCDHB16, MYBL1, ZDHHC2, NR2C1, PAPSS2, CHORDC1, DICER1, PBK, TTC14, CHRNA5, FSTL1, EIF5B, CTSV, ESD, PASK, LCORL, XPO4, DAZAP2, TUBB4B, EIF1AX, MTBP, SDC2, ZNF14, STARD4, OSTF1, IVNS1ABP, BROX, PHIP, CRYBG3, GIN1, PRDX3, POLR2B, ZNF221, EEF1AKMT2, SAXO6, TMTC3, IFI44, PLCB4, WDCP, NECTIN3, SLC25A5, MYCBP, STXBP4, BIRC2, ETFDH, TRIM59, ZNF519, MATR3, PCF11, MIB1, NDUFB3, PIGM, HMGB1, VPS4B, KATNAL1, FOXN2, GAS2L3, PRP4K, SMC2, BLOC1S6, ATP2B1, GPD2, NAA16, CDKN2C, LBR, NEIL3, SPP1, ZNF567, NASP, ALDOC, ZNF676, RBBP4, ZNF429, RBL1, TK1, BRI3BP, HACD4, SULT1A3, DCAF13, RMI1, SESTD1, DDX60L, S100A10, IPMK, FKBP3, TUBB3, MPZL2, SENP7, OAT, PLSCR4, TUBB, B3GLCT, ZNF248, FGFR1OP2, MOB1A, TPM1, RBL2, SNRPE, MFAP3L, CDC25A, DDIAS, PRKAA2, CLSPN, SLC41A2, ESCO1, ITGAV, UBA3, TMSB15A, MYSM1, MDH1, UBR3, SLC35A3, NXT2, BCCIP, RRM2B, SEC23A, KIF20A, ORC1, SFN, TFPI, NDC1, CD83, TBC1D31, PYGO1, DSCC1, VPS36, ZNF66, SPIN4, THUMPD1, JKAMP, DCK, OMA1, TEX30, SDHD, RLIG1, ZNF69, SLBP, CAPN2, SRPX, COX20, RAB27A, EXOSC9, LGALS8, NEDD4, UGT1A6, CNTLN, NETO2, DYNC2LI1, LHX1, HMMR, CPAP, TAF9B, SMARCA5, CRYBG1, STXBP5, DDX60, INTS8, SEMA3C, GNPTAB, CYCS, ATL2, TMED7, PARPBP, ZNF292, TENM1, FANCA, ZNF883, FPGT, PI4K2B, ACSL3, TM4SF1, RUMY1, CPOX, FYTTD1, ZMYM2, CNTRL, ZNF845, SPOPL, DYNLT2, GBP3, MTERF1, RFC3, DIAPH3, CHML, ARL14, NCAPD3, CENPH, ZGRF1, PTPRB, SHCBP1, SKA2, UPF2, FAM25G, TUBB2A, CDC73, CHAF1A, NUDT1, NUP37, FANCD2, CCNA2, MET, DLD, ZNF492, KIF3A, GPSM2, FEN1, MRE11, SLC5A3, NAA15, ZWILCH, ZNF737, UQCRB, BRCA2, CD302, PHF6, BBS7, MIER1, HNRNPH2, FIRRM, ZNF823, ZNF354C, USO1, DIS3, ARSK, SERINC1, EDIL3, CRYGS, UHRF1, ZNF730, C1GALT1C1, APOL1, QSER1, CBX3, NEK7, DCDC2, KTN1, UHMK1, ZNF347, TOPBP1, ZNF852, KIF21A, PHF3, RFC4, NCBP1, SYT15, RRM2, POGLUT3, RBM26, DPY19L1, C1D, UCN2, TOP2B, TLCD4-RWDD3, MNS1, PRPF40A, HSPA14, CDT1, COG6, COMMD8, AFAP1L2, RPAP3, VBP1, RBM45, TFAM, PALS1, ARMC1, TRPC1, SDF2L1, MIER3, ANKRD36B, IFNE, ASB9, APOL2, GOLIM4, ZNF471, ZRANB2, SGK3, ZFYVE16, METAP2, CSPP1, FRA10AC1, ZMYM1, TRAM1L1, ELMOD2, ZNF600, CHIC1, EDRF1, RIDA, SYCE2, DHCR24, TRMT10C, DNAJC9, WSB1, HRCT1, NHLRC3, VPS13C, HMGCR, SLF1, ZNF83, UBR1, TPRKB, RPE, UFL1, ARL5B, PSMA3, RMDN1, ETNK1, TMT1B, CD46, CCDC18, TMEM14A, AKAP5, PGRMC1, CPA4, MSH2, SCYL2, UBE2T, HSP90AA1, SEPTIN7, SCP2, DBI, TRAPPC1, UBLCP1, CETN2, PDS5A, SQLE, PRPF4, SHLD2, NUDCD1, TIMM21, CKAP2, PRELID3B, MIX23, TXNDC16, USP47, RICTOR, ADAMTS9, CRYZ, SMIM15, GON7, ZNF226, LIN9, CENPU, AASDH, DKK1, HAUS3, ATG4C, ZC3HAV1, THOC1, PGM2, USP16, USP34, RGCC, MYBL2, ALMS1, SLC16A9, DNAJB4, ABHD13, NOC3L, SUGT1, SSB, TUBA4A, RIPK2, NIN, BBOF1, SUZ12, DERA, TCERG1, NUDT21, PRPS2, RCN2, ZNF415, ANKRD36C, CAPRIN2, DCUN1D4, HOOK1, RFC5, ZDHHC17, ACTR6, CARNMT1, LRRC40, RAD51AP1, CEP295, MFAP5, RECQL4, TMOD2, ATAD2, SAMD9, C18orf54, BCKDHB, TFRC, MICU3, LUC7L3, TAGLN, XRN1, SLC36A4, NBN, STMN1, RBM14, VRK2, RTL8C, KIF15, WEE1, RTKN2, TXN, NUP35, DIXDC1, P4HA1, CERS6, BBX, AP1AR, WDR75, CAPZA2, CD2AP, FAM161A, ATP8A1, CHD9, CYP24A1, SHISA2, NOL8, ARL17A, SNX10, IMPA1, GOLGB1, MIS18A, AGGF1, HSPA1A, PCNA, DDX46, GLA, ITGB6, PPP1CB, SNRPD1, PIK3C2A, NUDT15, RGPD6, DYNC1I2, CCDC186, PIK3CA, ERCC6L, PCDHB5, FRYL, MID1, NES, SMURF2, MCM4, LTN1, FANCL, ACSL4, CIRSR, C2orf69, RAD50, TTF1, OTULINL, MTRES1, GLS, AMD1, ZNF718, OXR1, CCDC112, KNTC1, SBNO1, PGAM4, PSMD12, BUB1, RP2, POLK, SCLT1, GMFB, MFAP3, LIG4, GNB4, BRMS1L, PKN2, NIPAL1, ZNF721, C1QL1, ADAM9, GXYLT1, ZNF92, TWSG1, PLAUR, BCAS2, SUCO, METTL18, SNX14, KPNA2, ZNF121, SNRNP25, C6orf62, ZNF43, ABRAXAS1, HSPH1, PAQR3, FAM3C, NMU, NSUN3, P2RY6, PRIM2, TMX3, CISD1, RGPD5, DIPK1A, NMD3, RESF1, CAVIN2, CPSF6, UAP1, CLK1, MAP3K8, WDR76, APOBEC3B, FBXL3, NIF3L1, EME1, CROT, HCFC2, ZNF761, MBNL2, DEPDC1B, CEP57, TTPA, TUBA1B, DEPDC1, ELOVL6, ANKRD36, BACH1, FBXO5, FKBP7, HNRNPA2B1, ECT2, SPC24, COPB1, SLC25A36, ABCA5, FZD6, PIK3R4, PLS1, SCOC, U2SURP, TLCD4, REEP1, CEP83, PTAR1, CEP162, CCDC66, CTR9, FKBP14, ADD3, C1orf116, CEBPZ, TMPO, ACYP1, SKAP2, ZNF91, TIPIN, IFT80, BMPR2, ZNF816, CFAP44, SYNJ1, LRBA, MOSPD2, PRIM1, DCTN6, UACA, CCDC88A, GNPDA2, FNDC3A, S100A2, VPS50, LMNB1, CSTF3, HNRNPA1, UGGT2, CDH6, ODR4, GSTA4, MOB4, HROB, NUP153, ANKRD26, PCLAF, RND3, UBE2V2, CGB3, THAP2, MT2A, MARCHF7, ZNF253, PROS1, MAGI3, DIPK2A, ORC3, BMP4, VPS13A, FAM111A, SLFN12, EEF1E1, MPHOSPH10, TONSL, PGM3, TGFBI, NET1, STIL, TLR3, CENPQ, FAM25C, CCDC68, PRDX1, CALM2, NPAT, SLC26A2, RASSF9, ZNF638, OAS3, RIF1, CLOCK, HAVCR1, CEP97, MTERF2, BTD, AHI1, TWF1, HEATR5B, HSPE1, CD58, EMP3, SEMA3A, XPO1, MRPL50, CCDC150, RWDD4, POLD3, ZNF300, TSLIG3B, ZNF605, PRR11, SLFN11, CCP110, NUTF2, FANCI, TEFM, ALDH7A1, CEP170, KLHL28, FCHO2, ZBED8, EIF2A, KDM1B, ZNF28, BIVM, ZBTB11, NRIP1, E2F1, ARHGAP5, TRIM23, ZW10, PRPF39, NOL11, PRIMPOL, PLK4, ZNF441, LHFPL6, WASHC4, DCBLD2, TCEAL9, EEA1, ZDHHC21, RAB27B, GINS3, CTDSPL2, TYW3, TRIM52, VTA1, ATP11C, SMC5, ZNF33A, GUCY1B1, PM20D2, CYP27C1, SCEL, WDR44, PCGF5, LARP7, SGO1, TTF2, ASF1B, RB1, PAWR, OSTM1, CDC50A, ABCE1, CD68, SC5D, ZBED5, NCKAP1, SF3A3, ERGIC2, SEM1, PSMC6, GINS1, USP15, ANAPC4, CENPK, ANXA8L1, LYRM7, DNAJB14, NABP1, BAZ2B, RECQL, HAT1, MATN3, LANCL1, THOC3, CDC6, DSN1, MTERF3, HSPA8, ZNF765, PCDHB14, OLFML3, HSPD1, EDN2, ARHGAP11A, DHX29, RNPC3, NEK1, SUV39H2, SPOCK1, CCDC82, GOLGA4, HIBCH, E2F2, GINS4, ARGLU1, SMC6, HHIP, ZDBF2, ZNF93, STAG2, PMS1, SLC25A27, RO60, ZNF443, TXNDC9, ARL13B, BRWD3, MAP9, SKP1, HMGB2, RAB9B, TCEAL1, RAI14, ZNF117, ABCD3, PMEPA1, AADAT, MTRF1, SMC3, RNASEH2A, RSRC2, PNISR, CENPI, NCAPG2, SEC62, PDIA4, PSMC3IP, ADAMTS1, MCM8, HMGCS1, RANBP2, PDZK1, TCP11L1, ZNF563, ELL2, OTUD6B, ULBP3, DSG2, MTAP, LNPK, SPANXB1, HAUS1, PTBP2, SUB1, BOD1L1, TBK1, MFSD1, PCNX4, N4BP2L2, SGK1, NCAPH, ARHGAP29, BLTP3B, CUL5, CENPW, YES1, BORA, PPIG, MND1, INTS2, LEPR, ZNF112, ERCC6L2, DNTTIP2, POC5, CCDC15, GPBP1, SLC39A8, CBX5, NFYB, ABHD10, CCDC121, CWC22, ACTB, SERTAD4, FIGN, HELLS, ZNF525, GALNT1, CYP1B1, THOC2, TOP2A, THAP5, MSMO1, SELENOT, DCUN1D1, PNRC2, PGGT1B, IPO7, TRIP13, ATG5, TRMT13, RFC2, SGO2, C4orf46, MED7, FASTKD1, KATNBL1, TASOR, GALNT7, CD164, CSF2, XRCC4, DYNLT3, PAK3, DNAJC13, RB1CC1, SERPINE1, PDCL, SAMD15, SPC25, BRIP1, LYPD6, ZNF138, SKP2, AP3M1, C6orf120, BRIX1, GOLGA8A, KIF18A, SYTL3, SKIC3, RSRP1, MORC3, RRM1, CALD1, ZC3H13, KCTD4, TRHDE, DBR1, MYORG, RBIS, KPNA3, UEVLD, VDAC1, TRIP11, ATR, RNGTT, APPL1, MED4, DMXL1, MTREX, C5orf15, DGKH, GLIPR1, ZNF367, TICRR, LPCAT1, BRCA1, RAD54L, ZNF354B, ZNF143, CCN2, TSPAN13, UBL3, ZNF681, MELK, WDR89, ATPSCKMT, LMAN1, CFAP96, PPAT, ZNF700, SYCP2, SLC25A24, TTC33, ODF2L, TRMT1L, BARD1, KIF14, ZNF569, TUT7, CDK2, ANLN, CENPN, ZC3H15, COMMD6, KLHL9, RAD21, FANCM, SRFBP1, SF3B1, CACYBP, TPP2, ZNF107, TRIM22, SMC1A, EOGT, ESF1, RWDD3, ZNF224, MYH10, DEK, FAR1, GEMIN2, TMEM106B, WRN, RASA1, HECTD2, LLPH, EBLN2, NAA25, UTP23, TBC1D19, PIGA, CIP2A, COMMD10, INSYN2B, ESM1, GBP1, ADGRL2, VEZT, ZNF182, CEP290, UBE2D1, OXTR, ZNF326, SLCO1B3, NCAPG, CERT1, CUL4B, MAP7D2, SKIL, ITGB8, HSPA4L, CKAP2L, SREK1IP1, REL, HSPA13, SNX13, OPA1, HAUS6, SENP6, FANCB, SLFN13, PARP2, UBA6, CSE1L, AGL, UTP3, ARHGAP12, CEP78, SH3BGRL, UCHL3, ZUP1, THOC7, ZNF711, ZNF486, WNT7A, ZNF141, KRIT1, CDC7, PGAM1, CFL2, FAIM, SULT1A4, DENND4C, DZIP3, RBM41, SLC25A46, TMEM64, ZNF680, DNAAF4, PAPOLA, PIGK, ZFC3H1, HIF1A, DMXL2, IDI1, NRGN, DCLRE1A, MAP3K7, TEX9, GM2A, IBTK, REV3L, STC1, CCNE2, NDUFA5, OBI1, CEP192, MIS18BP1, DYNC2H1, FERRY3, SNAPC1, CAPS2, BBS10, IFT25, BMP2K, CFAP47, PPP4R2, BLM, TMEM267, MKLN1, TAF5, C21orf58, VPS54, REEP3, EXO1, CCBE1, TTC21B, USPL1, DDB2, INSIG1, KLHL14, MAP3K2, JRKL
Column: 13046_2022_2252_MOESM4_ESM.xlsx-down_T_vs_C-Unnamed_1
Caption: 1B. An additional figure and table shows this in more detail [see Supplementary Table **4**]  Additional file 4

Paper: PMC8802454
